Paper: PMC10835465 (part 3 of 6)
Source: Rummagene, which extracts columns of genes from supplementary tables. Genes are given as human symbols even where the study used another organism, and not in the table's order.

Column: mmc6.xlsx-Cluster22-gene
Genes (234): ACTB, ACTG1, ADA2, ADAM15, ADISSP, AFF3, AHNAK, AHR, AIF1, ALCAM, ALDH2, ALDOA, ANXA1, ANXA2, ANXA5, AP1S2, AP2S1, ARF5, ARHGAP31, ARPC1B, ARPC3, ATP2B1, ATP5F1A, ATP5F1B, ATP5MC2, ATP5MC3, ATP6V0B, ATP8B4, BASP1, BATF3, BID, BLVRB, C1orf162, CACNA2D3, CALM2, CAPG, CAT, CCDC88A, CCSER1, CD1C, CD1D, CD300C, CD33, CD74, CD86, CDK2AP1, CEBPD, CFP, CIITA, CLEC10A, CLEC4A, CLIC2, CNPY3, COTL1, COX5A, CPPED1, CPVL, CRTAP, CSF1R, CSF2RA, CST3, CSTA, CSTB, CTSH, CTSZ, DPYSL2, DSE, DST, DUSP23, EIF2AK4, EIF3L, EMILIN2, ENHO, ETS2, ETV6, F13A1, FCER1A, FCER1G, FCGR2B, FCGRT, FCN1, FES, FGD2, FGL2, FKBP1A, FLT3, FOS, FTH1, GABARAP, GAPDH, GDI2, GLIPR1, GNAQ, GNG5, GPAT3, GPX1, GRN, GSN, GSTP1, HACD4, HDAC9, HEXB, HIP1, HLA-DMA, HLA-DMB, HLA-DOA, HLA-DPA1, HLA-DPB1, HLA-DQA1, HLA-DQA2, HLA-DQB1, HLA-DRA, HLA-DRB1, HLA-DRB5, IFI30, IGSF6, IL13RA1, IL18, IMPA2, IRF5, ITGAX, JAK2, JAML, KCNK6, KCTD12, KLF10, LAMTOR1, LAP3, LGALS1, LGALS2, LGALS3, LGALS9, LILRB4, LMNA, LMO2, LRMDA, LSP1, LST1, LY86, LYZ, MACROH2A1, MAML3, MAN2B1, MBOAT7, MEF2C, MFSD1, MGST2, MNDA, MPEG1, MS4A6A, MYADM, NAGK, NAIP, NAPSA, NCF2, NDRG2, NEGR1, NME2, NPC2, PAK1, PARVG, PEA15, PGLS, PHACTR1, PID1, PKM, PLBD1, PLCB2, PLD4, PLEKHO1, PLSCR1, PLXDC2, PPA1, PPT1, PRCP, PRELID1, PTPRE, PTRHD1, PYCARD, RAB11FIP1, RAB31, RAB32, RAB7A, RAC1, RASSF4, RBPJ, RHOG, RNASE6, RNF130, RNH1, RPS6KA4, RTN1, RUFY3, S100A10, S100A11, S100A6, SAMHD1, SEMA4A, SH2B3, SHTN1, SLC25A3, SLC25A5, SLC25A6, SLC8A1, SNX3, SPECC1, SPI1, SPINT2, SRGN, SULF2, SYK, SYNGR2, TAGLN2, TET2, TGFBI, TIMP1, TMEM14C, TNFSF13B, TPI1, TPP1, TSPO, TUBA1B, TYMP, TYROBP, UBE2E2, UNC93B1, UVRAG, VAMP8, VIM, WDFY4, YBX1, YIF1B, ZNF385A, ZYX

Column: mmc6.xlsx-Cluster23-gene
Genes (121): ABCB1, ACTN4, ADAM8, ADGRG5, AGK, AOAH, APMAP, ARAP2, AREG, ARHGAP9, ARL4C, ARPC5L, ATP8B4, BHLHE40, C1orf21, CAPN12, CBLB, CCL5, CD160, CD2, CD247, CD300A, CD38, CD63, CD7, CD81, CD96, CEP78, CHST12, CLASP1, CLIC3, CMC1, CST7, CTSW, CXCR3, CXXC5, DDIT4, DUSP2, EIF3G, EOMES, FCER1G, GATA3, GLCCI1, GNLY, GPR65, GSN, GZMA, GZMK, GZMM, H1-4, H3-3B, HCST, HOPX, HSH2D, ID2, IFITM1, IFITM2, IFITM3, IGFBP4, IL12RB2, IL18R1, IL18RAP, IL2RB, ITGAX, JAK1, KIR2DL4, KLRB1, KLRC1, KLRC2, KLRC3, KLRD1, KLRF1, KLRK1, MAP3K8, MATK, MBP, MCTP2, MYBL1, NCALD, NCAM1, NCR1, NCR3, NKG7, PARP8, PIK3R1, PILRB, PLAC8, PLCG2, PPP1R9A, PRF1, PTGDR, RNF125, RUNX2, RUNX3, SAMD3, SELL, SH2D1A, SH2D1B, SLFN5, SPTSSB, SRGN, STK17A, SUN2, SYNE1, SYTL2, SYTL3, TBX21, TGFBR3, TNFRSF11A, TNFRSF18, TOX, TPST2, TXK, VAV3, XBP1, XCL1, XCL2, ZAP70, ZBTB16, ZFP36L2, ZMAT4

Column: mmc6.xlsx-Cluster24-gene
Genes (1224): ABCA1, ABCC1, ABHD2, ABHD3, ABHD5, ABR, ABTB3, ACAP2, ACER3, ACSL1, ACSL4, ADA2, ADAM10, ADAM17, ADGRE2, ADGRE5, ADK, ADPGK, AFF1, AFF4, AFTPH, AGFG1, AGO1, AGO2, AGO3, AGO4, AGPAT3, AGPAT4, AGPS, AGTPBP1, AHCYL2, AHNAK, AHR, AKAP10, AKAP13, ALOX5, ALPK1, AMBRA1, ANKFY1, ANKRD11, ANKRD17, ANKRD44, ANKS1A, ANO10, ANO6, ANPEP, ANTXR2, AOAH, AOPEP, AP1G1, AP3B1, APAF1, APBB1IP, APBB3, APC, APLP2, APOBR, APP, ARAP1, ARB2A, ARFGEF1, ARFGEF2, ARHGAP15, ARHGAP17, ARHGAP21, ARHGAP24, ARHGAP26, ARHGAP27, ARHGAP31, ARHGEF10L, ARHGEF11, ARHGEF7, ARID1A, ARID1B, ARID2, ARID3A, ARIH1, ARL15, ARL8B, ARMC8, ARMH3, ARNT, ARRB1, ARSB, ASAH1, ASAP1, ASCC3, ASH1L, ASPH, ASXL2, ATAD2B, ATF6, ATG16L2, ATG7, ATP11A, ATP11B, ATP11C, ATP13A3, ATP2A2, ATP2B1, ATP6V0A1, ATP6V1A, ATP6V1B2, ATP8B4, ATP9B, ATRN, ATXN1, ATXN2, ATXN7, ATXN7L1, AVL9, B4GALT5, BABAM2, BACH1, BANP, BAZ1A, BAZ2B, BBX, BCAS3, BCL6, BICRAL, BIRC6, BLTP1, BLTP2, BLTP3B, BMAL1, BMP2K, BMPR2, BRAF, BRWD1, BRWD3, BTAF1, BTBD7, BTBD9, C2CD5, C5AR1, C9orf72, CAB39, CACNA2D3, CACUL1, CAMK1D, CAMK2D, CAMKK2, CAMKMT, CBFA2T2, CBL, CCDC149, CCDC88A, CCDC88B, CCDC91, CCNL1, CCNY, CD14, CD300E, CD300LF, CD36, CD4, CD44, CD55, CD58, CD86, CD93, CDC42EP3, CDH23, CDK19, CDK8, CDKAL1, CDYL, CEBPD, CELF1, CELF2, CEP170, CEP192, CEP85L, CEPT1, CERS6, CERT1, CFLAR, CHCHD3, CHD1, CHD6, CHD9, CHIC2, CHN2, CHST11, CHST15, CHSY1, CIITA, CIMAP1B, CLASP1, CLASP2, CLASRP, CLEC12A, CLEC16A, CLEC7A, CLIP1, CLIP4, CLMN, CMIP, CNOT2, CNOT4, CNTLN, COG5, COMMD10, COP1, COPA, CORO1C, CPD, CPEB2, CPEB3, CPEB4, CPNE8, CPPED1, CPQ, CPVL, CR1, CREB1, CREB5, CREBBP, CRISPLD2, CRTC3, CRYBG3, CSF1R, CSF2RA, CSF3R, CSGALNACT1, CSGALNACT2, CTBP2, CTNNA1, CTNNB1, CTSB, CTSS, CUL3, CUL5, CUX1, CYB5R4, CYBB, CYFIP1, CYP27A1, CYRIA, CYRIB, CYTH1, DAPK1, DAPP1, DCP2, DCTN4, DDX60L, DENND1A, DENND1B, DENND3, DENND4A, DENND5A, DGCR2, DGKD, DGKG, DGLUCY, DHRSX, DHX15, DIAPH1, DIAPH2, DICER1, DIP2B, DIS3L2, DISC1, DLG1, DMXL1, DMXL2, DNAAF9, DNAJC13, DNAJC3, DNAJC5, DNM2, DOCK11, DOCK2, DOCK4, DOCK5, DOCK8, DOK3, DOP1B, DPEP2, DPYD, DSE, DUSP1, DUSP6, DYM, DYRK1A, DYSF, E2F3, ECPAS, EEIG2, EEPD1, EFR3A, EHBP1L1, EHMT1, EIF4E3, EIF4G3, ELF1, ELF2, ELMO1, ELP4, EMILIN2, ENOX2, ENTPD1, EP300, EPB41L3, EPC2, EPG5, EPS15, ERBIN, ERC1, ERICH1, ERP44, ESYT2, ETS2, ETV6, EVI5, EXOC4, EXOC6, EXOC6B, EXT1, F13A1, FAF1, FAM117B, FAM120A, FAM120B, FAM135A, FAM13A, FAM168A, FAM193A, FAM91A1, FAR1, FAR2, FARS2, FBN2, FBRSL1, FBXL17, FBXL20, FBXL5, FBXO11, FBXO34, FBXO42, FBXW11, FBXW7, FCGR2A, FCHO2, FCHSD2, FCN1, FER, FES, FEZ2, FGD2, FGD3, FGD4, FGD6, FGL2, FGR, FHIT, FIG4, FKBP15, FKBP5, FLI1, FLVCR2, FMN1, FNBP1, FNDC3A, FNDC3B, FNIP2, FOS, FOSL2, FOXJ3, FOXN2, FOXN3, FOXO1, FOXO3, FOXP1, FPR1, FRMD4B, FRS2, FRY, FRYL, FTO, FYB1, FYN, GAB1, GAB2, GAB3, GABBR1, GAK, GALNT2, GALNT7, GAPVD1, GAS7, GASK1B, GATAD2A, GATAD2B, GBE1, GBF1, GCA, GCNT2, GDAP2, GIGYF2, GIT2, GK, GLIPR2, GLT1D1, GLUL, GMDS, GNA12, GNAQ, GNB1, GNB4, GNS, GPATCH2L, GPATCH8, GPBP1L1, GPCPD1, GPD2, GPR107, GRB2, GRK2, GRK3, GRN, GSAP, GSK3B, HAPSTR1, HCK, HDAC4, HDAC8, HDAC9, HEATR3, HECTD4, HELZ, HERC1, HERC3, HERC4, HGSNAT, HIF1A, HIP1, HIPK2, HIPK3, HIVEP1, HK1, HK3, HM13, HMBOX1, HNMT, HOOK3, HPCAL1, HRH2, HSPBAP1, HTT, IFNAR2, IFNGR1, IFNGR2, IGF1R, IGF2R, IL10RA, IL13RA1, IL15, IL17RA, IL6R, IMMP2L, INPP4A, INPP5A, INPP5D, INPPL1, INVS, IP6K1, IPMK, IQGAP1, IQGAP2, IQSEC1, IRAG2, IRAK3, IRS2, ITCH, ITFG1, ITGAM, ITGAX, ITPK1, ITPR1, ITPR2, ITSN1, ITSN2, JAK2, JAML, JARID2, JAZF1, JDP2, JMJD1C, KANSL1, KANSL1L, KCNAB2, KCNQ1, KDM1B, KDM2A, KDM3B, KDM4B, KDM6A, KDM7A, KIAA0232, KIAA0319L, KIAA0513, KIDINS220, KIF13A, KIF13B, KIF1B, KLF7, KLHDC10, KLHL2, KLHL5, KMT2C, KPNA1, KSR1, KYNU, LACTB, LARP4B, LATS2, LCOR, LCORL, LDLRAD3, LDLRAD4, LFNG, LILRB2, LILRB3, LIMD1, LMBR1, LONP2, LPAR1, LPCAT2, LPGAT1, LPP, LRCH1, LRMDA, LRP1, LRRC8B, LRRFIP1, LRRFIP2, LRRK1, LRRK2, LTBR, LYN, LYST, MACROH2A1, MAML1, MAML2, MAML3, MAN1A1, MAN2A1, MANBA, MAP2K1, MAP2K4, MAP2K5, MAP3K1, MAP3K14, MAP3K2, MAP3K3, MAP3K5, MAP4K3, MAP4K4, MAPK1, MAPK14, MAPK8, MAPK8IP3, MAPKAP1, MARK2, MARK3, MBD5, MBNL1, MBNL2, MBOAT1, MBOAT7, MBP, MBTD1, MCL1, MCM9, MCTP1, MCU, MCUB, MDM2, MDM4, MED13, MED13L, MED23, MEF2A, MEF2C, MEGF9, MFSD1, MGAT5, MICAL2, MICU1, MINK1, MIS18BP1, MKLN1, MLLT10, MLXIP, MNDA, MOB1B, MOB3A, MOB3B, MON2, MPEG1, MPP7, MRTFA, MS4A4E, MS4A6A, MSH3, MSRA, MT-ATP8, MT-CO1, MT-CO2, MT-ND1, MT-ND2, MT-ND4L, MT-ND5, MT-ND6, MTM1, MTMR10, MTMR14, MTMR3, MTSS1, MXD1, MYCBP2, MYO15B, MYO1F, MYO5A, MYO9B, NAAA, NACC2, NADK, NAIP, NAMPT, NBAS, NBEAL2, NBPF14, NBPF19, NCF1, NCF2, NCKAP1L, NCOA1, NCOA2, NCOA3, NCOA6, NCOR1, NCOR2, NEDD9, NEK6, NEK7, NF1, NFAM1, NFAT5, NFE2L2, NFIA, NFIC, NFKB1, NFKBIZ, NHSL2, NIBAN1, NIN, NIPBL, NLK, NLRP1, NLRP12, NLRP3, NOD2, NOTCH2, NPEPPS, NPTN, NR3C1, NRF1, NRG1, NRIP1, NSD1, NSMAF, NSMCE2, NT5C2, NUFIP2, NUMB, NUP98, OGA, OGDH, OGFRL1, OPA1, OS9, OSBPL11, OSBPL8, OSBPL9, OSCAR, OTULINL, OXR1, P2RX1, PACSIN2, PAFAH1B1, PAK1, PAM, PAN3, PARP14, PARP4, PARP8, PARVG, PAXBP1, PBX3, PCCA, PCNX1, PCSK5, PDE4D, PDE8A, PDLIM5, PDS5B, PDSS2, PDZD8, PEAK1, PECAM1, PELI1, PELI2, PFKFB3, PGS1, PHACTR2, PHC2, PHF20L1, PHF21A, PHIP, PHKB, PI4KA, PIAS1, PIBF1, PICALM, PID1, PIEZO1, PIGX, PIK3AP1, PIK3CA, PIK3CB, PIK3CD, PIK3R5, PIKFYVE, PILRA, PITPNA, PKN2, PLA2G4A, PLAGL1, PLAUR, PLBD1, PLCB1, PLCB2, PLCG2, PLCL2, PLD1, PLEC, PLEKHM1, PLSCR1, PLXDC2, PLXNB2, PLXNC1, POLK, POU2F1, POU2F2, PPFIA1, PPM1B, PPM1F, PPM1L, PPP1R12A, PPP1R12B, PPP1R15A, PPP2R2A, PPP2R5E, PPP3CA, PPP6R2, PPP6R3, PPTC7, PRAM1, PREX1, PRKAG2, PRKCB, PRKCD, PRKCE, PRR14L, PSAP, PSEN1, PSPC1, PSTPIP2, PTAFR, PTBP2, PTEN, PTK2B, PTPN12, PTPN2, PTPRC, PTPRE, PTPRJ, PUM1, PUM2, PYGL, QKI, QSOX1, QTMAN, R3HCC1L, R3HDM1, R3HDM2, RAB10, RAB11FIP1, RAB12, RAB1A, RAB24, RAB27A, RAB2A, RAB31, RAB3GAP1, RAB8B, RABGAP1, RABGAP1L, RAD51B, RAF1, RALGAPA2, RALGAPB, RAP1A, RAP1GAP2, RAPGEF1, RAPGEF2, RARA, RASA1, RASGEF1B, RASSF2, RASSF3, RASSF4, RB1, RB1CC1, RBM33, RBM47, RBM6, RBMS1, RBPJ, RC3H1, RCBTB2, RCOR1, RCOR3, REL, RELB, RELCH, RELL1, RELT, REPS1, RERE, REV3L, RFX2, RFX3, RFX7, RGS2, RHOQ, RHOT1, RIC1, RICTOR, RILPL2, RIN2, RIN3, RIPOR2, RNF111, RNF13, RNF130, RNF144B, RNF149, RNF169, RNF213, RNF216, RNF24, RNF38, RNGTT, ROCK1, RPS6KA3, RPS6KA5, RPS6KC1, RPTOR, RRBP1, RREB1, RSRC1, RSRP1, RTN1, RTN3, RTN4, RUFY3, RUNX1, RXRA, RYBP, S100Z, SAMD8, SAMHD1, SAMSN1, SASH1, SAT1, SBF2, SBNO2, SCAF8, SCAPER, SCFD1, SCFD2, SCLT1, SCPEP1, SDCCAG8, SEC14L1, SEC24B, SEC63, SELENOO, SENP5, SENP6, SERINC5, SERTAD2, SESTD1, SETD2, SETD7, SETX, SFMBT2, SFXN5, SGMS1, SGMS2, SH2B3, SH3BP2, SH3KBP1, SHOC2, SHTN1, SIK2, SIK3, SIL1, SIN3B, SIPA1L1, SIPA1L3, SIRPA, SIRPB2, SKAP2, SLA, SLC11A1, SLC12A6, SLC22A15, SLC23A2, SLC24A4, SLC25A13, SLC25A37, SLC2A3, SLC2A9, SLC31A2, SLC36A4, SLC38A9, SLC39A11, SLC43A2, SLC44A1, SLC49A4, SLC6A6, SLC71A2, SLC8A1, SLC9A9, SLCO3A1, SLMAP, SMAD2, SMAD3, SMAP2, SMARCD3, SMCHD1, SMG1, SMG6, SMG7, SMURF1, SMURF2, SMYD3, SND1, SNTB1, SNX1, SNX10, SNX13, SNX27, SNX29, SNX30, SOAT1, SORL1, SORT1, SOS1, SOS2, SP3, SPAG9, SPATA6, SPECC1, SPEN, SPG11, SPI1, SPIDR, SPOPL, SPPL3, SPTLC2, SRBD1, SREK1, SRGAP2, SRPK2, SRRM2, SSBP2, SSH2, ST3GAL1, ST6GALNAC3, ST8SIA4, STAB1, STAG1, STAG2, STAT2, STIM1, STK10, STK17B, STK24, STK3, STK38, STK38L, STRN3, STT3B, STX11, STX12, STX7, STX8, STXBP5, SUFU, SULF2, SUMF1, SUSD1, SUSD6, SVIL, SYK, SYNE3, SYNJ1, TAB2, TACC1, TANK, TAOK1, TAOK3, TASOR2, TBC1D1, TBC1D14, TBC1D2, TBC1D22A, TBC1D2B, TBC1D5, TBC1D8, TBC1D9, TBCK, TBL1X, TBL1XR1, TBXAS1, TCF12, TCF7L2, TCIRG1, TENT2, TENT5A, TET2, TET3, TFCP2, TFEC, TGFBR2, THADA, THEMIS2, TIAM1, TIMP2, TLE3, TLE4, TLK2, TLR1, TLR2, TLR4, TM9SF4, TMCC1, TMEM131, TMEM131L, TMEM154, TMEM164, TMEM165, TMEM170B, TMEM65, TMEM71, TMLHE, TMTC2, TNFAIP2, TNFRSF10B, TNFRSF1B, TNFSF13B, TNK2, TNKS, TNPO3, TNRC18, TNRC6A, TNRC6B, TNS3, TOM1, TOP1, TPCN1, TPK1, TPP2, TRAF3, TRAK1, TRAPPC10, TRAPPC11, TRAPPC8, TRAPPC9, TREM1, TRERF1, TRIM25, TRIM38, TRIM44, TRIO, TRIP12, TRPC4AP, TRPS1, TSC22D2, TTBK2, TTC17, TTC7A, TTYH3, TUBGCP3, TULP4, TUT7, TXNDC11, TYK2, TYMP, UBAC2, UBAP1, UBE2D1, UBE2E1, UBE2E2, UBE2H, UBE2K, UBE2R2, UBE3A, UBE3C, UBE4B, UBR2, UBR3, UBR4, UBR5, UBXN11, UIMC1, ULK1, UNC93B1, USP15, USP24, USP25, USP3, USP32, USP34, USP4, USP47, USP48, USP6NL, USP8, USP9X, UTRN, UTY, UVRAG, VAV1, VAV2, VAV3, VCAN, VCL, VMP1, VPS13B, VPS13C, VPS13D, VPS41, VPS53, VPS54, VPS8, VRK2, VSIR, VTI1A, WAC, WARS1, WASHC2C, WASHC4, WASHC5, WASL, WDFY1, WDFY2, WDFY3, WDFY4, WDPCP, WDR26, WDR37, WDR49, WDR7, WDR70, WNK1, WSB1, WWOX, WWP2, XPO6, XPO7, XPR1, XRCC4, XYLT1, YAF2, YEATS2, YPEL2, YTHDF3, ZBTB20, ZCCHC7, ZDHHC20, ZDHHC7, ZEB2, ZFAND3, ZFAND6, ZFC3H1, ZFHX3, ZFYVE16, ZMIZ1, ZMYM2, ZMYM4, ZNF106, ZNF148, ZNF267, ZNF292, ZNF407, ZNF438, ZNF516, ZNF609, ZNF638, ZNF644, ZNF652, ZNF710, ZNF804A, ZNRF2, ZSWIM6, ZXDC, ZZEF1

Column: mmc6.xlsx-Cluster25-Unnamed_0
Genes (271): A1BG, ABHD15, ADGRB3, ADI1, AEBP1, AHCY, AHI1, ALG2, ASIP, ATG101, ATP13A2, AZIN2, BAG1, CA8, CANX, CBFA2T3, CCDC183, CCDC186, CCS, CD2AP, CD46, CDYL2, CEP128, CHAF1A, CIAO2A, CIB2, CLCN5, CLEC4A, CLEC4C, CLN8, CMKLR1, CMTM3, CNP, COL24A1, COL26A1, CPNE3, CREB3L2, CRIM1, CSF2RB, CSNK1E, CUEDC1, CUX2, CYP46A1, CYSLTR1, CYTH4, CYYR1, DACH1, DAPK2, DBNL, DCK, DCPS, DERL3, DHTKD1, DNAJA1, DNAJC7, DNASE1L3, DRD4, EIF4A3, EPDR1, EPHB1, ERCC1, ERP29, FABP5, FHIP1A, FKBP2, FLNB, FMNL3, GAS6, GNA15, GNAS, GPM6B, GRAMD1B, GRSF1, H1-10, HERPUD1, HHAT, HIGD1A, HIP1R, HS3ST1, HS3ST3B1, HSP90B1, HYOU1, IDH3A, IGFBP3, IGFLR1, IL3RA, IRF2BP2, IRF2BPL, IRF4, KCNK10, KCNK17, KCTD5, KIF5B, KRT5, LAIR1, LAMP5, LGMN, LHFPL2, LILRA4, LMAN1, LRRC26, LRRC36, LTK, MANF, MAP1A, MAP2K6, MAPKAPK2, MCC, MCOLN2, MDFIC2, MDN1, MED12L, MEF2D, MICAL1, MIDEAS, MIF4GD, MIIP, MILR1, MLEC, MLF2, MRPL36, MTDH, MTMR1, MYBL2, MYCL, MYDGF, N4BP2, N4BP2L1, NAPA, NDRG1, NDUFV2, NEK8, NFX1, NGLY1, NIBAN3, NINJ1, NOPCHAP1, NOTCH4, NRDC, NREP, NRP1, NUDT1, NUDT22, OFD1, OGT, OSTC, P2RY6, P3H2, P4HB, PACSIN1, PAIP1, PARK7, PARP10, PDIA4, PDIA6, PDXP, PFKFB2, PHB1, PHEX, PHYKPL, PLAAT3, PLVAP, PLXNA4, PMEPA1, POLB, PPM1G, PPM1J, PPP1R14B, PROC, PRXL2A, PTBP3, PTK7, PTPRS, RASD1, RBMS3, REPIN1, RGS7, RIPOR1, RNF112, RNF5, RPN1, RPN2, RPS6KA2, RUBCN, SAMD12, SCAMP4, SCAMP5, SCARB1, SCN9A, SCT, SEC11C, SEC61B, SEC61G, SELENOS, SERPINF1, SFT2D1, SFT2D2, SH3TC1, SHD, SINHCAF, SIT1, SIVA1, SLC12A3, SLC1A5, SLC25A53, SLC35F3, SLC37A1, SLC38A2, SLC39A6, SLC3A2, SLC41A2, SLC7A11, SLC7A5, SMIM5, SMPD3, SNRNP25, SPCS1, SPCS3, SPNS3, SRP14, SSR1, SSR3, SSR4, ST14, ST3GAL2, ST3GAL4, ST6GALNAC4, STMN1, STT3A, SUB1, TARBP1, TASL, TASP1, TATDN3, TEX2, TIFAB, TLR7, TLR9, TM9SF2, TM9SF3, TMED10, TMED9, TMEM109, TMEM8B, TMX1, TNFRSF21, TNNI2, TP53I13, TPM2, TRAF4, TRAM1, TRIM22, TTC24, TTC39A, TUBB, TUBB6, TXN, TXNDC5, UBE2E3, UBL7, UCK2, UCP2, UGCG, USF2, VEGFB, VIPR2, XPNPEP2, ZDHHC14, ZDHHC17, ZDHHC4, ZFAT

Column: mmc6.xlsx-Cluster25-gene
Genes (524): A1BG, ABHD15, ADA, ADA2, ADAM19, ADGRB3, ADGRG5, ADI1, AEBP1, AFF3, AHCY, AHI1, ALCAM, ALG2, ALOX5AP, ANKRD12, ANTXR2, APBB1IP, APP, ARHGAP17, ARHGAP18, ARHGAP27, ARHGAP31, ARID1B, ARID2, ARID3A, ASIP, ASPH, ATG101, ATOSA, ATP13A2, ATP5F1B, ATP6V0B, AUTS2, AZIN2, B4GALT1, BAG1, BCL11A, BCL7A, BLNK, BLTP2, BST2, BTG2, C12orf75, CA8, CALM2, CANX, CAPG, CARD11, CAT, CBFA2T3, CCDC183, CCDC186, CCDC50, CCDC88A, CCR2, CCS, CD164, CD2AP, CD36, CD4, CD68, CD74, CDCA7L, CDK2AP2, CDYL, CEP128, CERS6, CHAF1A, CHD9, CIAO2A, CIB2, CIITA, CLCN5, CLEC4C, CLIC3, CLN8, CMKLR1, CMTM3, CNP, CNPY3, COBLL1, COL24A1, COL26A1, COMT, CORO1C, CPNE3, CREB3L2, CRIM1, CRYBG3, CSF2RA, CSF2RB, CSNK1E, CST3, CTSB, CTSC, CTSZ, CUEDC1, CUX1, CUX2, CXCR3, CXXC5, CYB561A3, CYBA, CYBB, CYP46A1, CYSLTR1, CYTH4, CYYR1, DAAM1, DAB2, DACH1, DAPK1, DAPK2, DBNL, DCK, DCPS, DDAH2, DDIT4, DENND5B, DERL3, DHRS7, DHTKD1, DNAJA1, DNAJC3, DNAJC7, DNASE1L3, DNM2, DRD4, DUSP5, EIF2AK4, EIF4A3, EPDR1, EPHB1, ERCC1, ERN1, ERP29, ETV6, FABP5, FCER1A, FCER1G, FCGRT, FCHSD2, FERMT3, FEZ2, FHIP1A, FKBP2, FLNB, FLT3, FMNL3, GAB1, GALNT2, GAPT, GAS6, GGA2, GLIPR1, GNA15, GNAS, GNG7, GPM6B, GPR183, GPX1, GRAMD1B, GRN, GRSF1, GSN, GZMB, H1-10, HDAC9, HERPUD1, HHAT, HIGD1A, HIP1, HIVEP1, HLA-DMA, HLA-DMB, HLA-DPA1, HLA-DPB1, HLA-DQA1, HLA-DQA2, HLA-DQB1, HLA-DRA, HLA-DRB1, HLA-DRB5, HM13, HS3ST1, HS3ST3B1, HSP90B1, HSPA5, HYOU1, IDH3A, IFNAR2, IGF2R, IGFBP3, IGFLR1, IL18R1, IL3RA, INPP4A, IQGAP2, IRF2BP2, IRF2BPL, IRF4, IRF7, IRF8, ITCH, ITM2C, ITPR2, JAML, JCHAIN, KCNK10, KCNK17, KCTD5, KIF5B, KMO, KRT5, KYNU, LAIR1, LAMP5, LAP3, LDLRAD4, LGMN, LHFPL2, LILRA4, LILRB4, LIMD1, LMAN1, LRRC26, LRRC36, LRRK1, LTK, LYN, MACROH2A1, MAN1A1, MAN2B1, MANF, MAP1A, MAP2K6, MAP3K2, MAPKAPK2, MCC, MCOLN2, MDFIC, MDN1, MED12L, MED13L, MEF2C, MEF2D, MFSD12, MGLL, MGST2, MICAL1, MIDEAS, MIF4GD, MIIP, MILR1, MLEC, MLF2, MOB1B, MPEG1, MRPL36, MS4A6A, MTDH, MTMR1, MX1, MYBL2, MYCL, MYDGF, MYO1E, MYO9A, MZB1, N4BP2, N4BP2L1, NADK, NAPA, NAPSA, NCF1, NDRG1, NDUFV2, NEGR1, NEK8, NFX1, NGLY1, NIBAN3, NIN, NOPCHAP1, NOTCH4, NPC1, NPC2, NRDC, NREP, NRP1, NUCB2, NUDT1, NUDT22, OAS1, ODC1, OFD1, OGT, OPN3, OS9, OSTC, OTULINL, P2RY14, P2RY6, P3H2, P4HB, PACSIN1, PAIP1, PARK7, PARP10, PARVB, PAXX, PBX3, PDE4B, PDIA3, PDIA4, PDIA6, PDXP, PFKFB2, PHACTR1, PHB1, PHEX, PHYKPL, PI4KA, PIK3AP1, PLAAT3, PLAC8, PLD4, PLEK, PLP2, PLVAP, PLXNA4, PMEPA1, POLB, PPIB, PPM1G, PPM1J, PPM1K, PPP1R14A, PPP1R14B, PPP1R15A, PPP1R16B, PRKCB, PRKCD, PROC, PRXL2A, PSAP, PTBP3, PTCRA, PTGDS, PTK7, PTMS, PTPRE, PTPRS, PYCARD, RABGAP1L, RAP1GDS1, RASD1, RASSF2, RBMS3, RELL1, REPIN1, RGS7, RHEX, RIPOR1, RNASE6, RNASET2, RNF11, RNF130, RNF5, RPN1, RPN2, RPS6KA2, RPS6KA4, RRBP1, RUBCN, RUBCNL, RUFY3, RUNX2, SAMD12, SAMHD1, SCAMP4, SCAMP5, SCARB1, SCARB2, SCN9A, SCRN1, SCT, SEC11C, SEC61B, SEC61G, SEL1L3, SELENOS, SELL, SELPLG, SERPINF1, SERTAD2, SETBP1, SFMBT2, SFT2D1, SFT2D2, SH2B3, SH2D3C, SH3TC1, SHD, SHTN1, SINHCAF, SIT1, SIVA1, SKAP2, SLAMF7, SLC12A3, SLC15A4, SLC1A5, SLC20A1, SLC25A5, SLC35F3, SLC37A1, SLC38A2, SLC39A6, SLC3A2, SLC41A2, SLC7A11, SLC7A5, SLC9A7, SMARCB1, SMC6, SMIM14, SMIM5, SMPD3, SND1, SNRNP25, SNX18, SNX3, SNX9, SOX4, SPCS1, SPCS3, SPIB, SPINT2, SPNS3, SRP14, SSR1, SSR3, SSR4, ST14, ST3GAL2, ST3GAL4, ST6GALNAC4, STMN1, STRBP, STT3A, STX7, SUB1, SULF2, SUSD1, SYK, TACC1, TAGLN2, TARBP1, TASL, TASP1, TATDN3, TBC1D4, TBC1D8, TBL1XR1, TCF4, TCL1A, TEX2, TGFBI, TGFBR2, TIFAB, TLR7, TLR9, TM9SF2, TM9SF3, TMED10, TMED9, TMEM109, TMEM14C, TMEM8B, TMX1, TNFRSF21, TNNI2, TP53I13, TPM2, TPP1, TRAF4, TRAM1, TRIM22, TSPAN13, TSPAN3, TTC24, TTC39A, TUBA1B, TUBB, TUBB6, TXN, TXNDC5, UBE2E2, UBE2E3, UBE2J1, UBL7, UCK2, UCP2, UGCG, UNC93B1, USF2, USP24, UVRAG, VAMP8, VAV3, VEGFB, VIPR2, WDFY2, WDFY4, XBP1, YPEL5, ZDHHC14, ZDHHC17, ZDHHC4, ZFAT, ZNF706, ZNRF2

Column: mmc6.xlsx-Cluster26-Unnamed_0
Genes (215): ACAA2, ACAT2, ACTR3, ALYREF, ANAPC11, ANP32B, ANP32E, APOBEC3C, ASF1B, ASPM, ATAD2, ATAD5, ATP5F1B, ATP5F1D, ATP5IF1, ATP5MC3, ATP5MF, ATP5MG, ATP5PF, BACC1, BANF1, BAZ1B, BIRC5, BLOC1S1, BRCA1, BRCA2, CACYBP, CALR3, CARHSP1, CBX3, CBX5, CCDC167, CCDC28B, CCNB2, CD59, CDC20, CDCA7, CDKN3, CDT1, CENPE, CENPF, CENPH, CENPK, CENPM, CENPP, CENPU, CENPX, CHCHD2, CHEK1, CKS1B, CKS2, CLSPN, COPE, CORO1A, COX6A1, COX6C, COX7A2, COX7B, DAZAP1, DCTN3, DCTPP1, DDX39A, DEK, DHFR, DLGAP5, DNAJC9, DNMT1, DTL, DTYMK, DUT, E2F1, EBP, EIF5A, ENO1, EZH2, FAM111B, FANCI, FDPS, FEN1, GINS2, GMNN, GTF3C6, GTSE1, GUK1, H1-5, H2AC20, H2AX, H2AZ2, H4C3, HDAC1, HELLS, HINT2, HMGA1, HMGB1, HMGN1, HMGN2, HNRNPA2B1, HNRNPA3, HNRNPAB, HNRNPD, HNRNPF, HNRNPM, HNRNPR, HSP90AA1, HSPD1, IDH2, ILF2, ITGB1BP1, JPT1, KIF11, KIF22, LBR, LDHA, LIG1, LSM3, LSM4, LSM5, MAD2L1, MAZ, MCM2, MCM3, MCM4, MCM5, MCM6, MCM7, MIF, MKI67, MRPL51, MSH6, MZT2A, MZT2B, NASP, NCAPD2, NCAPD3, NDUFA13, NDUFA6, NDUFB10, NDUFB8, NDUFC2, NDUFS6, NUCKS1, NUCLEOLIN, NUDT11, NUSAP1, ORC6, PA2G4, PCLAF, PCNA, POMP, PPIA, PRDX2, PRKDC, PSMA2, PSMA4, PSMA6, PSMA7, PSMB1, PSMB2, PSMB3, PSMB6, PSMB8, PSMB9, PSMC3, PSMC5, PSMD8, PSME1, PTMA, PTTG1, RAD21, RALY, RAN, RANBP1, RBBP7, RBL1, RNASEH2C, RPA3, RRM1, RRM2, SDF2L1, SERBP1, SET, SKA2, SLBP, SMC1A, SMC2, SMC3, SMC4, SNRPB, SNRPD1, SNRPE, SNRPF, SNRPG, SRSF2, SRSF3, SSRP1, SUPT16H, TFDP1, TK1, TMEM106C, TMEM160, TOP2A, TOPBP1, TPX2, TUBB4B, TXN, TYMS, UBE2C, UBE2S, UFD1, UHRF1, USP1, WDR76, XRCC5, ZC3HAV1, ZWINT

Column: mmc6.xlsx-Cluster26-gene
Genes (315): ACAA2, ACAT2, ACTB, ACTG1, ACTR3, ALYREF, ANAPC11, ANP32B, ANP32E, ANXA6, APOBEC3C, APOBEC3G, ARL4C, ARPC2, ARPC5, ARPC5L, ASF1B, ASPM, ATAD2, ATAD5, ATP5F1B, ATP5F1D, ATP5IF1, ATP5MC3, ATP5MF, ATP5MG, ATP5PF, BACC1, BANF1, BAZ1B, BIRC5, BLOC1S1, BRCA1, BRCA2, C12orf75, CACYBP, CALM1, CALM3, CALR, CARHSP1, CBX3, CBX5, CCDC167, CCDC28B, CCL5, CCNB2, CD247, CD38, CD59, CD63, CD7, CD99, CDC20, CDCA7, CDK2AP2, CDKN3, CDT1, CENPE, CENPF, CENPH, CENPK, CENPM, CENPP, CENPU, CENPX, CFL1, CHAF1A, CHCHD2, CHEK1, CKS1B, CKS2, CLIC1, CLSPN, COPE, CORO1A, COX5A, COX6A1, COX6C, COX7A2, COX7B, COX8A, CRIP1, CST7, CTSW, DAZAP1, DBI, DCTN3, DCTPP1, DDX39A, DEK, DHFR, DLGAP5, DNAJC9, DNMT1, DTL, DTYMK, DUT, E2F1, EBP, EIF4A1, EIF5A, ELOB, ENO1, EZH2, FABP5, FAM111B, FANCI, FDPS, FEN1, FGFBP2, FLNA, GAPDH, GINS2, GMNN, GNLY, GTF3C6, GTSE1, GUK1, GZMA, GZMB, GZMH, GZMK, GZMM, H1-2, H1-3, H1-4, H1-5, H2AC20, H2AX, H2AZ1, H2AZ2, H4C3, HDAC1, HELLS, HINT2, HMGA1, HMGB1, HMGB2, HMGN1, HMGN2, HNRNPA2B1, HNRNPA3, HNRNPAB, HNRNPD, HNRNPF, HNRNPM, HNRNPR, HOPX, HSP90AA1, HSPA5, HSPD1, IDH2, IFI16, IGFBP7, IL32, ILF2, ITGB1BP1, JPT1, KIF11, KIF22, KLRD1, LBR, LCP1, LDHA, LGALS1, LIG1, LIME1, LMNB1, LSM3, LSM4, LSM5, LY6E, MAD2L1, MAZ, MCM2, MCM3, MCM4, MCM5, MCM6, MCM7, MIF, MKI67, MRPL51, MSH6, MSN, MT2A, MYBL2, MYL6, MYOM2, MZT2A, MZT2B, NASP, NCAPD2, NCAPD3, NDUFA13, NDUFA6, NDUFB10, NDUFB2, NDUFB7, NDUFB8, NDUFC2, NDUFS6, NHERF1, NKG7, NME2, NUCB2, NUCKS1, NUCLEOLIN, NUDT1, NUSAP1, ORC6, P4HB, PA2G4, PARK7, PARP1, PAXX, PCLAF, PCNA, PDIA3, PDIA6, PFN1, PHF19, PLAAT4, POMP, PPIA, PPIB, PPM1G, PPP1CA, PRDX2, PRF1, PRKDC, PSMA2, PSMA4, PSMA6, PSMA7, PSMB1, PSMB10, PSMB2, PSMB3, PSMB6, PSMB8, PSMB9, PSMC3, PSMC5, PSMD8, PSME1, PSME2, PTMA, PTMS, PTTG1, RAD21, RALY, RAN, RANBP1, RBBP7, RBL1, RNASEH2C, RORA, RPA3, RRM1, RRM2, SAMD3, SDF2L1, SEPTIN7, SERBP1, SET, SH2D1A, SIVA1, SKA2, SLBP, SLC25A5, SMC1A, SMC2, SMC3, SMC4, SNRPB, SNRPD1, SNRPE, SNRPF, SNRPG, SPON2, SRSF2, SRSF3, SSRP1, STMN1, SUB1, SUPT16H, TFDP1, TK1, TLE5, TMEM106C, TMEM160, TMPO, TOP2A, TOPBP1, TPI1, TPM3, TPM4, TPX2, TUBA1B, TUBB, TUBB4B, TXN, TYMS, UBB, UBE2C, UBE2S, UFD1, UHRF1, USP1, WDR76, XRCC5, YBX1, YWHAQ, ZWINT

Column: mmc6.xlsx-Cluster27-gene
Genes (165): ADAM19, ADAM28, ADK, AFF3, ALOX5, ANKRD44, APLP2, ARHGAP24, AUTS2, BACH1, BACH2, BANK1, BCL11A, BIRC3, BLK, BLNK, BMP2K, CALHM6, CAMK1D, CAMK2D, CAPG, CCSER1, CD14, CD19, CD22, CD36, CD37, CD40, CD74, CD79A, CD79B, CD83, CDK14, CEBPD, CHPT1, CIITA, COBLL1, COL19A1, CPVL, CSF3R, CST3, CTSH, CTSS, CTSZ, CYBB, DMXL2, DPYD, DUSP1, EAF2, EBF1, ETV6, EVI5, FCER2, FCHSD2, FCN1, FCRL1, FCRLA, FOS, FTL, GNG7, GPX1, GRB2, GRK3, GRN, HCK, HDAC9, HLA-DMA, HLA-DMB, HLA-DPA1, HLA-DPB1, HLA-DQA1, HLA-DQA2, HLA-DQB1, HLA-DRA, HLA-DRB1, HLA-DRB5, HVCN1, IFNGR2, IL4R, IRF8, ITPR1, JARID2, JUN, KHDRBS2, KYNU, LARGE1, LGALS2, LRMDA, LRP1, LY86, LYN, LYZ, MAP3K1, MARCKS, MEF2C, MGAT5, MNDA, MPEG1, MS4A1, MS4A6A, MTSS1, NCF1, NCF2, NCOA3, NFKBIA, NIBAN3, OSBPL10, PAX5, PCDH9, PDE4D, PELI1, PID1, PLEKHA2, PLEKHG1, PLPP5, PLXDC2, POU2F2, PPP3CA, PRKCB, PRKCE, RAB30, RALGPS2, REL, RERE, RNASE6, RNF130, RUBCNL, S100A12, S100A8, S100A9, SEL1L3, SIK3, SIPA1L1, SIPA1L3, SLC9A7, SMAP2, SNX2, SNX29, SPI1, SSH2, ST6GAL1, ST6GALNAC3, STRBP, STX7, SWAP70, SYK, TBC1D9, TBXAS1, TCF4, TCL1A, TKT, TMEM176B, TNFAIP2, TNFRSF13C, TRIO, TYMP, TYROBP, UBE2E2, UVRAG, VCAN, VPREB3, WDFY4, YBX3, ZCCHC7, ZFP36L1

Column: mmc6.xlsx-Cluster28-gene
Genes (107): ADAM19, ADAM28, ADK, AFF3, ANKRD44, AUTS2, BACH2, BANK1, BCL11A, BIRC3, BLK, BLNK, BTLA, CAMK1D, CAMK2D, CCSER1, CD19, CD22, CD37, CD40, CD72, CD74, CD79A, CD79B, CDK14, COBLL1, COL19A1, CST7, CTSW, CXCR4, CXXC5, CYB561A3, EAF2, EBF1, FCER2, FCHSD2, FCMR, FCRL1, FCRLA, GNG7, GNLY, GZMH, HDAC9, HLA-DMA, HLA-DOB, HLA-DPA1, HLA-DPB1, HLA-DQA1, HLA-DQA2, HLA-DQB1, HLA-DRA, HLA-DRB1, HLA-DRB5, HVCN1, IKZF3, IL4R, ITPR1, JAZF1, JUN, KCNQ5, KHDRBS2, KLHL14, LARGE1, MCTP2, MEF2C, MGAT5, MS4A1, MTSS1, NIBAN3, NKG7, OSBPL10, PACS1, PAX5, PCDH9, PLEKHA2, PLEKHG1, PLPP5, PRF1, PRKCE, PTGDS, PTPRK, RAB30, RABGAP1L, RALGPS2, RIPOR2, RRAS2, RUBCNL, SEL1L3, SIPA1L3, SLC9A7, SNX2, SNX29, SP100, SP140, ST6GAL1, STRBP, STX7, SWAP70, TCL1A, TNFRSF13C, TPD52, TSPAN13, VAV3, VPREB3, WDFY4, WWOX, ZCCHC7

Column: mmc6.xlsx-Cluster29-gene
Genes (76): ABHD5, ACOX1, ADGRE2, AKAP12, ANKRD28, ATP10D, ATXN7, BAZ2B, BCL2, BSDC1, CACNG8, CAMK4, CFD, CHD7, CHPT1, CKAP4, CLC, CLINT1, CR1, CSF2RB, CYLD, DDX17, DOCK5, DUSP6, FAM110A, FCER1A, FRY, GATA2, GNAQ, HDC, HELB, HRH2, IKZF2, IL17RA, IRF2BP2, IRS2, JAK2, KCNK6, KDM5B, LPCAT2, MAF, MAML2, MAPK14, MED13L, MS4A2, MS4A3, MSI2, MT-ND1, MT-ND2, MT-ND4, MXD1, MYO1F, NAMPT, NCF1, NFE2, NLK, PAG1, PDLIM5, PGD, PHIP, PIM1, PLD3, PNPLA6, RAB27A, RAB31, RFLNB, RGS2, RUNX1, SERINC5, SORL1, STXBP5, TMEM154, TMEM164, TNIK, TP53INP1, USP15

Column: mmc6.xlsx-Cluster30-gene
Genes (56): ADAR, BST2, CCR7, CMPK2, DDX60, DDX60L, DTX3L, EIF2AK2, EPSTI1, GBP1, GBP2, GBP4, GBP5, GIMAP7, HERC5, HERC6, IFI16, IFI35, IFI44, IFI44L, IFI6, IFIH1, IFIT1, IFIT2, IFIT3, IFITM1, IL7R, INPP4B, IRF7, ISG15, ISG20, LDHB, LEF1, LTB, LY6E, MT2A, MX1, MX2, OAS1, OAS2, OAS3, OASL, PARP9, PNPT1, PPM1K, RPS29, RSAD2, SAMD9, SAMD9L, SLFN5, SP100, STAT1, TCF7, TRIM22, UBE2L6, XAF1

Column: mmc6.xlsx-Cluster31-gene
Genes (231): ABCB9, ACBD3, ADAM19, ALCAM, ALG5, ANKRD28, AQP3, ARF4, ARFGAP3, ATF4, ATF5, ATOSA, ATP5F1A, ATP5MC1, ATP5MC3, ATP5MG, ATP5PF, B4GALT3, BLK, BLNK, BMP8B, CALR, CANX, CASP3, CCDC167, CCDC32, CCPG1, CCR10, CD27, CD38, CD59, CD79A, CDK14, CEP128, CHPF, CKAP4, CLIC4, CLINT1, CLPTM1L, COBLL1, COL18A1, COL4A4, COPE, COX7A2, CPNE5, CREB3L2, CRELD2, CRIP1, CXXC5, DAD1, DCPS, DDOST, DENND1B, DENND5B, DERL1, DERL3, DNAJB11, DNAJB9, DNAJC1, DNAJC3, EAF2, EDEM1, EDEM3, EIF2AK3, ELL2, EML6, ERC1, ERLEC1, ERN1, ESR1, FBXW7, FCRL5, FKBP11, FNDC3A, FNDC3B, FUT8, GAB1, GLCCI1, GLDC, GMDS, GMPPB, GNG7, GOLGB1, GPR15, HDLBP, HERC2, HERPUD1, HIBCH, HIPK2, HM13, HSH2D, HSP90B1, HSPA13, HSPA5, HYOU1, IDH2, IGF1, IGLL5, IRF4, ISG20, ISOC2, ITGB1, ITGB7, ITM2C, JCHAIN, JUN, KCNMA1, KCNQ5, KDELR2, LARGE1, LARP1B, LIME1, LMAN1, LMAN2, LRRC59, MAN1A1, MANEA, MANF, MDM2, MED13L, MEF2C, MEI1, MIF, MLEC, MTDH, MYDGF, MYO1D, MZB1, NANS, NCOA3, NDUFA13, NME1, NME2, NT5DC2, NUGGC, OSBPL10, OSBPL3, OSTC, P4HB, PABPC4, PALM2AKAP2, PARM1, PDE4D, PDIA4, PDIA6, PDK1, PEBP1, PIM2, PLAAT2, PLPP5, POU2AF1, PPIB, PRDM1, PRDX4, PRMT1, RAB30, RABAC1, RASGRP3, RHEX, RHOQ, RPN1, RPN2, RRBP1, RUNX2, SAMD12, SDF2L1, SEC11C, SEC14L1, SEC24D, SEC61A1, SEC61B, SEC61G, SEL1L, SEL1L3, SELENOK, SELENOS, SEMA4A, SETBP1, SIL1, SLAMF7, SLC44A1, SND1, SNX25, SPATS2, SPCS1, SPCS2, SPCS3, SRM, SRPRB, SSPN, SSR1, SSR3, SSR4, ST6GALNAC4, STT3A, STT3B, SUB1, TCF4, TENT5C, TFRC, TIFA, TMED10, TMED9, TMEM156, TMEM208, TMEM258, TMT1A, TNFRSF13B, TNFRSF17, TOP6BL, TP53INP1, TP63, TPD52, TRAM1, TRAM2, TRIO, TXNDC11, TXNDC15, TXNDC5, UAP1, UBE2G1, UBE2J1, UBR5, UQCRH, VOPP1, WARS1, XBP1, ZBP1, ZBTB20, ZBTB38, ZNF706
